Gene lists read by software from the paper's tables and supplementary files (Rummagene). Names were converted to human gene symbols, whatever the organism studied; row order is not kept.

Genes (69): ADD3, ARHGEF2, ARMC8, ATM, BAX, BLMH, CCNL1, CHD9, CNOT8, CNTLN, CTSO, CTSZ, DEGS1, DENND4C, DET1, EPSTI1, FGFR1OP2, FKBP11, FKBP7, FN1, FUBP3, FUT8, FYRD1, GABBR1, GK, GLUD2, GOLGA8B, GPATCH2L, IKBIP, LOX, LPIN2, LRCH2, MAN2A1, MBTD1, METTL4, MYCBP2, N4BP2L2, NASP, NBPF10, NDNF, NFYB, NID1, NKTR, NREP, OSTC, PCM1, PELI1, PUM2, PURB, QKI, RAB3GAP2, RALB, RASEF, RBBP4, RUFY3, SAMD4A, SCAF4, SDHC, SLC25A43, SLC30A5, SRSF7, STARD4, SULF2, TCF7L2, UBL3, VMP1, WASF3, WSB1, XRN2
Column: onc2011301x21.xls-gene_sets-Pece_PKH_pos_vs_neg_up
Caption: Click here for additional data file

Genes (80): ABCA3, ABHD6, ARHGAP18, ARHGAP21, ARHGEF5, CDC42SE2, CENPU, CNPPD1, CRABP2, CSTB, CTTN, DDR1, DDX24, DDX28, DOCK4, EBP, EFNA4, ENAH, EPS8L2, F11R, FBXO32, FXYD3, GALNT13, GALNT6, GLYATL2, GPC6, GPR39, IL17RD, IL4R, KIF9, KRTCAP2, LAMB3, LRATD2, MARCKS, MED18, MET, MRPL21, MRPL33, MRPL57, MT1HL1, MT1X, MT2A, NDP, NFIB, P3H2, PERP, PGF, PIGW, PIM3, PLAAT3, PRELID1, RACGAP1, RC3H2, ROPN1, RPL38, RPS6KA1, S100A2, SFI1, SIPA1L3, SLC25A29, SLITRK6, SP100, SPINT2, STAP2, STBD1, STMP1, TEX9, TFR2, TMED4, TMEM79, TP63, TTC12, TTF2, TUBA4A, USP43, WFS1, ZNF101, ZNF462, ZNF616, ZNF721
Column: onc2011301x21.xls-gene_sets-Pece_PKH_pos_vs_neg_down
Caption: Click here for additional data file

Genes (114): AKIRIN1, APOD, ARHGAP23, ARL4D, ARSI, AXL, B3GLCT, BEX4, BOC, BRD4, BRSK1, C1QTNF12, CASP2, CAV1, CCDC3, CCND2, CDHR1, CELSR2, CHST7, CLIC4, CNN1, COL17A1, COL4A1, COL4A2, COL5A1, COL7A1, COL8A2, COX11, CPLX1, CSPG4, CXCL14, DBN1, DKK3, DLK2, DMKN, DNAJC18, DST, DYRK3, ELK1, EXT1, FBLN1, FEZ1, FIZ1, FLRT2, FST, GJA1, GNA13, HPF1, HTRA1, IFFO1, IGFBP2, IGFBP6, IGFLR1, JAK3, JAM3, KIF3C, KLHL13, KRABD3, LCP1, LIMS2, LMOD1, LTB4R, LTBP3, LYLDT1, LZTS1, MXRA8, MYLK, MYO1B, NDRG4, NGFR, NLRP2, NOTCH4, NRG1, OBSL1, PAAF1, PAMR1, PCNX2, PCYT1B, PDE4DIP, PDE7A, PDPN, PHYKPL, PLAT, PLS3, PORCN, PRSS3, PSG5, RAB3GAP2, RAB7B, RASIP1, RCN3, RHOJ, RRAS2, SAMD5, SEPTIN8, SERPINE1, SH3RF2, SH3TC1, SPOCD1, SRBD1, THY1, TIMP3, TINAGL1, TLN1, TNNT1, TP53I11, TPM3, TPPP3, TPST2, TUBB2B, USP11, VIM, WDR47, ZNF628
Column: onc2011301x21.xls-gene_sets-Raouf_Bip_vs_Com_up
Caption: Click here for additional data file

Genes (122): ACSL1, ADAM15, ADORA1, AKAP13, ALDH1A3, ALDH5A1, ALOX5, APOL1, AZGP1, B3GNT3, B4GALNT3, BAIAP2, BAMBI, BICDL2, BSPRY, C11orf52, CAST, CCK, CD24, CD74, CDA, CDK5R1, CEACAM1, CLDN4, CLDN8, COBL, COXFA4L3, CUEDC1, CXCL17, CXCL5, CYB5R2, DEFB1, DNAJC5, DNM2, ELF3, EMP1, EPCAM, EPN1, EVA1C, FAM107A, FITM2, FOLR1, FUT2, FUT3, FUT6, GABRP, GALK1, GCNT2, GPR39, HDHD5, HECA, HLA-DRA, HPCAL1, KIT, KRT19, KRT23, KYNU, LURAP1L, LY6D, LYPD3, MAP3K13, MB, MDH2, MGAT4A, MGST2, MISP, MRPS18A, MUC1, MUC20, MYO5B, NCALD, NCCRP1, NDRG3, NEBL, NFATC1, NHERF1, NIBAN2, NUP210, OSBPL10, PHLDA1, PIERCE1, PKP3, PLIN3, PRICKLE1, PROM1, PROM2, PTGIR, RAB7A, RAC2, RASAL1, RHOF, RHPN2, RIPK3, RNF220, RNF38, ROR1, S100A1, S100P, SCGB2A1, SCNN1B, SECTM1, SLC44A2, SLC6A14, SMARCA4, SNAP23, SNORC, SNW1, SOCS5, SORBS2, SOX8, STEAP3, TCN1, TGM5, TJP3, TLR5, TM4SF1, TRIM69, TSPAN33, VGLL1, VTCN1, ZNF496, ZNF783
Column: onc2011301x21.xls-gene_sets-Raouf_Bip_vs_Com_down
Caption: Click here for additional data file

Genes (110): ALAD, ALKBH7, ANTXR1, ARHGDIA, ATN1, BCL2L13, BUD13, CARM1, CAVIN3, CCDC102A, CCDC24, CCDC61, CCNE1, CENPM, CHST7, CLIC3, CRB3, CTC1, CUEDC2, CWF19L1, CXCL14, CYBA, DBF4B, DCTPP1, DEF6, DNLZ, DUOX1, EIF3F, EML3, FBXO7, FKBP11, FLNA, GBGT1, GMDS, GNB5, GPS1, GRSF1, H1-10, HACL2, HDHD5, HEMK1, HMGXB3, INO80B, JAG2, JUND, KCTD11, KIF4A, LAGE3, LMAN2, LRR1, MACO1, MCM2, MCM6, MKI67, MRPL23, MYADM, NDUFB10, NECTIN2, NOP58, NTHL1, NUSAP1, OAS3, OGFOD3, PA2G4, PAK2, PBDC1, PDE4DIP, PDZD11, PGP, PLEKHG3, PLK1, POLE, PPP2R5D, PYGO2, RANBP1, RHOT2, RNASEH2A, RPL23A, RUNDC1, SCAND1, SLC2A4RG, SLC39A3, SMARCD2, SMG5, SNRNP70, SNX5, SPATC1L, SRSF3, ST6GALNAC4, STARD10, STAT5B, SYNCRIP, SYS1, TCF19, TEX264, THAP7, TIGD5, TINAGL1, TKT, TLN1, TNNI2, TPM3, TPPP3, TRPM2, UCK2, VRK1, YIPF2, ZDHHC24, ZNF584, ZNF628
Column: onc2011301x21.xls-gene_sets-Raouf_Bip_vs_DifBa_up
Caption: Click here for additional data file

Genes (117): ACTR6, AOX1, AP1S1, AP2B1, ARCN1, ARF4, ASCC3, ATP6V1H, ATXN1, BTN2A2, CADM4, CARMIL1, CAV1, CCDC12, CCNI, CD248, CDC42SE2, CLCF1, CLPX, CNBP, COG7, COL3A1, COL6A1, COPA, CRLF1, CXCL5, CYB5B, DCN, DNHD1, DNMT1, DSG3, EBNA1BP2, ENTR1, EPDR1, ESD, FAM3C, FBLN5, FYN, GADD45A, GBE1, GEMIN5, GTF2H5, ICMT, ID4, IRF2BP2, ISG20L2, KDM3B, KLF11, KRT23, LNX1, LOX, MATR3, MEST, MFSD1, MKKS, MLLT1, MRPL44, MTFR1, MYC, NCOA5, NDUFA8, NIPAL3, NOG, NOTCH1, NUDT9, OLFML3, PICALM, PIGY, POP1, PPP4R3B, PRNP, PSTK, RAB12, RAB1A, RAB40A, RAB5A, RAP1A, RBM3, RBMS2, RCBTB2, RPL30, SDHC, SELENOS, SEPTIN8, SF3B6, SHROOM1, SLC17A5, SLC23A2, SLC25A4, SLC25A43, SLC38A1, SLC44A1, SNX9, SPCS1, SPIN1, SPON2, SPPL2A, SPRED2, SRSF3, SRSF7, STAT3, STC1, SUMO2, TECPR2, TM9SF4, TMBIM4, TMEM14A, TMEM61, TRA2A, TRAK1, UBR3, UTP25, ZFHX3, ZFP36L1, ZNF146, ZNF587, ZNF600
Column: onc2011301x21.xls-gene_sets-Raouf_Bip_vs_DifBa_down
Caption: Click here for additional data file

Genes (118): ABHD17A, ACOX3, AKAP8, ALDH1A3, ALDH5A1, ALS2CL, APOL2, ARHGAP35, ATAD3A, B3GNT3, BAMBI, BIK, BOLA1, BSPRY, C6orf15, CAVIN3, CCL28, CCNE1, CDT1, CENPM, CMTR1, CRAT, CRB3, CS, CUEDC2, CYBA, DDX51, DENND2D, DOCK5, DVL1, EIF2B5, ELF3, ENG, ERBB3, EVA1C, EVPL, EXO1, FAM107A, FAM162A, FBXL6, FGFBP1, FOLR1, FUT3, FUT6, GALK1, GBGT1, GCSH, GGA2, GGCX, GMDS, GRSF1, H1-10, HDHD5, HEXA, HJURP, HMGA1, HNRNPC, HSD17B1, JTB, JUND, KIF18B, KLK6, LRR1, LRRC8E, LY6D, MCM6, MCRIP2, MKI67, MRPL23, MRPL33, MUC20, MUL1, NBEAL2, NCCRP1, NCOR2, NEBL, NME3, NOL3, NOP53, OCEL1, PAQR4, PGP, PIERCE1, PKMYT1, PKN3, PPP2R5D, PROM1, RABEP2, RFC2, RGS2, RHOF, RHOT2, RHPN2, RIN3, RNASEH2A, RPL23A, SCAND1, SCGB2A1, SDC4, SLC39A3, SLC6A14, SLTM, SMAGP, SNORC, SNRNP70, SON, SRSF10, STARD10, STAT6, TCN1, TGM5, TMEM160, TMEM220, TNFRSF14, TRAF7, USP22, VPS26B, ZMYND19
Column: onc2011301x21.xls-gene_sets-Raouf_Com_vs_DifBa_up
Caption: Click here for additional data file

Genes (114): ACTR3, ACTR6, AP1S1, AP2B1, APEX1, ASCC3, ASPHD2, ATRX, ATXN1, BGN, CAV1, CCDC8, CCND2, CD248, CFAP298, CLPX, CNN1, COL1A1, COL1A2, COL3A1, COL6A1, COX20, CTNNAL1, CTSC, CXCL14, DIRAS3, DNHD1, DST, EBF4, EBNA1BP2, EIF4EBP2, ENY2, EPDR1, ESD, EXT1, FAM3C, GADD45A, GTF2H5, GXYLT2, HAS3, HSD17B14, ID4, IRF2BP2, ISG20L2, KLHL13, KRT75, LAMA3, LCP1, LIMA1, LMOD1, LNX1, LZTS1, MAOA, MARCKS, MAST4, MEDAG, MEF2D, MKKS, MLLT1, MMP1, MRPL44, MTFR1, MXRA5, MYH11, NIPAL3, NOTCH4, NSG1, PARG, PCYT1B, PDCD4, PDGFRB, PDPN, PELO, PERP, POP1, PPCS, PPP1R16A, PRNP, PTK2, RAB40A, RAP1A, RBM3, RCBTB2, RCN2, RPL30, SCARF2, SELENOS, SEMA5A, SEPTIN8, SERTAD1, SLC17A5, SLC25A4, SLC25A43, SLC38A1, SLC44A1, SPARC, SRPX, SRSF8, SSPN, STAT3, STMP1, SUMO2, SVEP1, TERF2IP, TIMP3, TIMP4, TJP1, TMEM14A, TNNT1, TNRC6B, TREM2, YIPF5, ZFHX3, ZFP36L1
Column: onc2011301x21.xls-gene_sets-Raouf_Com_vs_DifBa_down
Caption: Click here for additional data file

Genes (111): ANO1, ANTXR1, ARSI, BOC, BRSK1, C11orf71, C1QTNF12, C6orf52, CCDC124, CCDC3, CCND2, CDHR1, CES1, CES2, CIDEB, CLMP, CLPB, COL17A1, COL5A1, COL6A2, COL8A2, CRTAP, CSRP2, CXCL14, CYBA, DBF4B, DDX50, DEF6, DLK2, DNAJC18, DOHH, EIF3F, EML3, EMP3, FASN, FBLN1, FLNA, FMNL3, FST, GBGT1, GNB5, GNG11, GPS1, H1-10, HDDC2, HSPG2, HTRA1, IGFBP6, INKA1, KLC1, KLHL13, KXD1, LAMA1, LFNG, LIMS2, LTBP2, LYLDT1, LZTS1, MAMLD1, MKI67, MMP2, MRPL41, MYORG, NAV1, NOP56, NOTCH4, NRG1, OBSL1, OGFOD3, OSBPL6, PAXX, PCNX2, PDPN, PELO, PLD2, PPP1R14A, PRSS21, RAB11B, RANBP1, RCN3, RFLNB, RUBCNL, SAMD5, SCAND1, SDHAF1, SERPINH1, SHC1, SLC20A1, SLC36A1, SLC39A3, SNAPC5, SPATC1L, SPOUT1, SSBP3, STARD10, TGFB1I1, THY1, TIMP3, TINAGL1, TLN1, TMEM11, TNNI2, TPM2, TSPYL2, TUBB2B, TUSC2, VIM, VPS26B, WDR47, XPO5, ZNF628
Column: onc2011301x21.xls-gene_sets-Raouf_Bip_vs_DifLum_up
Caption: Click here for additional data file

Genes (118): ACSL1, ADIPOR1, ALDH3A2, ALDH3B2, ALOX5, ANK3, AP2B1, APOBEC3B, ATP6V1H, B3GNT3, BHLHE40, BPIFB1, BTG2, C11orf52, C14orf93, CAPZA1, CARD6, CCDC12, CD24, CD9, CDC42SE2, CDK6, CNBP, COA1, DBNDD1, DNMT1, EIF3J, ELF3, ELF5, EPHA2, EPHX3, ESD, FAM107A, FAM168B, FHDC1, GABRP, GADD45A, GGCT, GTF2B, HERPUD2, ICMT, ISG20L2, JMJD1C, KPNA6, KRT23, MAFB, MAPK4, MATR3, MBOAT2, MED13L, MFSD1, MTHFS, MTM1, MTREX, MYC, MYH14, MYO5B, NADK, NCOA5, NEBL, NIBAN2, NUP210, PDXDC1, PKIB, PPP3CA, PRRG1, PTPN9, RAB12, RAB18, RAB5A, RABGAP1L, RBM3, RFX5, RHCG, RNF13, SECTM1, SEPTIN8, SF3B6, SLC39A8, SLC44A1, SLC6A14, SMAD1, SNX9, SOCS6, SORBS2, SRSF7, SSB, STAT3, SULT2B1, TCN1, TFF3, TGFB3, TIAM1, TLE1, TM9SF4, TMEM33, TNIP3, TPP2, TRA2A, TRAF4, TRAPPC11, TRIM4, TTC39A, UBA6, UBE2A, UBE2Z, UFM1, VPS18, VPS26C, YAP1, ZBTB1, ZCWPW1, ZKSCAN3, ZNF146, ZNF217, ZNF300, ZNF341, ZNF552
Column: onc2011301x21.xls-gene_sets-Raouf_Bip_vs_DifLum_down
Caption: Click here for additional data file

Genes (108): ABCD1, ABHD17A, AFDN, AGA, ALS2CL, ANTKMT, APEH, AURKB, CBR3, CCDC124, CDC20, COL6A2, COMMD4, CPD, CRTAP, CYBA, DDX51, DMWD, EDEM2, ELP6, EVA1C, EXO1, FAH, FASN, FLNA, FOXRED2, FUT6, GBGT1, GGCX, GMDS, GTF2F1, H1-10, H2AX, HDDC2, HEXA, HMGA1, INPP5D, JUND, LDHB, LRFN4, LRR1, MCRIP2, MGAT4B, MGME1, MICAL3, MKI67, MKNK1, MREG, MRPL22, MRPL41, MYORG, NBEAL2, NCOR2, NEK2, NFKBIB, NOP53, NUDT3, OCEL1, PAXX, PCBD2, PELO, PEMT, PGP, POP7, PPIE, PRR3, PSMD7, RALB, RARG, RHOF, RNF126, RNF24, SCAND1, SIAH2, SLC39A3, SNORC, SOCS5, SPC24, SRR, SSH1, STARD10, SUFU, SUV39H1, SYTL1, TCEA2, TFDP1, TGM5, THOC5, TMED1, TMEM102, TMEM160, TMEM220, TMEM54, TMPRSS4, TOR1B, TPX2, TRIM69, TRPV4, TUSC2, UBTF, URM1, VSNL1, WLS, YAE1, ZDHHC16, ZNF512B, ZNF521, ZNHIT2
Column: onc2011301x21.xls-gene_sets-Raouf_Com_vs_DifLum_up
Caption: Click here for additional data file

Genes (121): ALCAM, ALDH3A2, AP2B1, APEX1, ARNT2, ATP5F1E, B3GLCT, BBIP1, BCL2L11, BEX1, BHLHE40, C11orf58, CAPZA1, CD9, CDC42SE2, CDK6, CFAP298, CKAP4, CLIC4, COA1, DIDO1, EIF3J, EIF4EBP2, ENY2, ESD, EXOC5, FHDC1, FNBP1L, FOSL2, FUNDC1, GADD45A, GPATCH8, GRB2, GTF2B, GTF2H5, HDAC2, HERPUD2, HSDL1, HTATSF1, ICMT, IPO7, IRF2BP2, ISG20L2, KPNA6, LARP7, LLPH, MAFB, MAPK4, MAPRE1, MED13L, MFSD1, MPZL3, MTDH, MTM1, MTREX, NAA50, NADK, NPAS2, P2RX4, P4HA1, PDCD4, PDHX, PDS5B, PERP, PHF20L1, PIGP, PPCS, PPP3CA, PRRG1, PSMC6, PTPN9, RAB18, RANBP10, RBFOX2, RBM3, RBMS2, RFX5, RNF10, SART3, SCAF8, SELENOS, SEPTIN8, SLC35F2, SLC39A8, SLC44A1, SNX9, SOCS6, SORBS2, SORT1, SPG11, SRP19, SRSF10, SSB, STAT3, STMP1, SYNCRIP, TGFB3, TINCR, TJP1, TLE1, TM9SF4, TMEM33, TPP2, TRAPPC11, TRIM4, TSPAN6, UBA6, UBE2A, UFM1, VPS26C, VPS35, WDTC1, WRNIP1, YAP1, ZBTB1, ZC3H14, ZDHHC3, ZFX, ZKSCAN3, ZNF217, ZNF300
Column: onc2011301x21.xls-gene_sets-Raouf_Com_vs_DifLum_down
Caption: Click here for additional data file

Genes (113): ADAMTS9, ANKRD35, APOE, ASPHD2, ATL2, BGN, BOC, C1orf50, CADM1, CAMSAP1, CASP1, CCDC8, CCND2, CD248, CDKN2C, CLPX, COL1A1, COL1A2, COL2A1, COL3A1, COL4A1, COL6A1, COL8A2, COPA, COPZ2, CSH1, CUL4B, CXCL14, CXCL5, DAB2, DCN, DIRAS3, DLK2, DNHD1, DOHH, DPH7, DPYSL4, FKBP7, FN1, FST, FYN, GNB1L, GSDME, GXYLT2, HAP1, HSD17B14, HTRA1, IGFBP6, INTS11, KLC1, KLF11, KLHL13, LAMA3, LMOD1, LZTS1, MAOA, MAP3K20, MLXIP, MMP1, MMP14, MMP2, MMP24, MMP3, MXRA5, MYH11, NAB2, NAV1, NFYA, NOTCH4, NTF3, NUP54, PAXX, PDGFRB, PDPN, PELO, PID1, PIK3R2, PPP1R14A, PRSS21, PSME3IP1, PSPC1, RAB17, RARRES2, RCBTB2, RFLNB, RHOJ, RPL30, SCARF2, SEMA5A, SERPINH1, SHROOM1, SLC12A4, SLC15A4, SMAP1, SNAPC5, SPARC, SSR1, STK17A, SVEP1, TCEAL7, THY1, TIMP3, TIMP4, TMEM204, TPM2, TREM2, USP32, VCF2, VIT, ZBED2, ZNF346, ZNF490, ZNF574
Column: onc2011301x21.xls-gene_sets-Raouf_DifBa_vs_DifLum_up
Caption: Click here for additional data file

Genes (118): AIF1L, ALCAM, ALDH2, ALDH3B2, ALOX5, ANTXR2, ARL8A, B3GNT3, BCL2L11, BEX1, BPIFB1, C11orf52, C14orf93, C6orf15, CARD6, CAT, CD24, CHD7, CLDN12, CNBP, CRAT, DKC1, DTYMK, ELF3, ELF5, ENGASE, EPHX3, EPS8L2, EVPL, FAM107A, FAM174B, FBF1, FBRSL1, GALK1, GATD1, GCSH, GLRX2, GRK6, HID1, HIGD1A, HSDL2, IKBKB, IL20RA, IRF2BP2, JPT1, KIF2C, KLHDC7B, LMBR1L, LMCD1, LRATD1, LY6D, MAFB, MANEAL, MCM6, MTM1, MYO6, NADK, NAGPA, NCCRP1, NDE1, NME3, NSUN6, NUSAP1, OPHN1, PDK3, PGAP6, PGGHG, PHF20L1, PHKB, PIERCE1, PIK3R3, PLA2G12A, PLEKHA7, PPHLN1, PPL, PRICKLE1, PROM2, PRRG1, PRXL2A, PSORS1C1, RABGAP1L, RBFOX2, RHCG, RMI2, SCYL2, SDR42E1, SEZ6L2, SLAIN2, SLC25A29, SLC39A11, SLC39A8, SLC6A14, SMAGP, SOCS6, SOCS7, SORBS2, SYTL4, TBC1D24, TCF12, TCN1, TFF3, TGFB3, TIAM1, TINCR, TLE1, TMPRSS13, TNIP3, TRAFD1, TRIM14, TRIOBP, TTC39A, YIPF1, YIPF2, ZDHHC24, ZFX, ZKSCAN3, ZNF205, ZNF300
Column: onc2011301x21.xls-gene_sets-Raouf_DifBa_vs_DifLum_down
Caption: Click here for additional data file

Genes (125): ABCA12, ABLIM1, ACOT2, ADAMTS2, ADCY1, APLN, ARHGAP24, ASCL2, ASTN2, ATXN2L, ATXN7L2, BCOR, CAV2, CD247, CD300LG, CDK12, CELF1, CFAP20, CMTM3, COMMD5, CYP26B1, DDIT3, DKK3, DNAJB6, EIF4G3, ENTREP1, EOGT, ERCC8, FBXL12, FBXO17, FHL3, FTSJ3, GALNT14, GMEB1, GOSR2, GPATCH4, GPBAR1, GPSM2, GRIN1, H2AZ2, HABP4, HES7, HIBCH, IFNLR1, ILF3, INTS6L, ISYNA1, ITGA11, ITGA3, KIF7, KLHL23, KLHL42, LBH, LCAT, LOXL3, LTBP4, LURAP1, LYST, MAFF, MAGOH, MAPKAPK2, MBNL1, MBTD1, MED1, MED27, MGAT1, MOCS1, MRGPRF, MSI1, MYO19, MYOT, NAP1L3, NFASC, NFIA, NLRP1, OBSCN, ODF2, P4HA1, PCDH18, PCDH7, PGM2L1, PHF1, PKNOX2, PLA2G12A, PLAC9, PLPPR2, POLR1H, RAB11FIP3, RAB34, RCBTB2, RGS17, RIPK3, RSPH9, RUFY3, SLC12A4, SLC22A15, SLC22A17, SLC25A4, SLC27A3, SLC4A3, SNRPN, SPRTN, SPRY4, SRA1, SSBP3, SSTR2, SYN2, TFAP2E, THSD1, THUMPD2, TMEM237, TTYH2, TUSC2, TWSG1, TXNL1, U2AF1, WDR20, XRCC2, ZAP70, ZC3H12B, ZDHHC18, ZNF324, ZNF346, ZNF577, ZXDA
Column: onc2011301x21.xls-gene_sets-Lim_Luminal_progenitor_vs_MaSC-enriched_up
Caption: Click here for additional data file

Genes (124): ABCB10, ACAA1, ACADM, ACAT1, AGGF1, ALG8, ALKBH7, AMACR, AMDHD2, AP5M1, APOBEC3F, APOL1, ARFGEF1, ARHGEF16, ARL1, ATRAID, C5orf15, CAMSAP3, CD58, CDAN1, CDK5RAP3, CEPT1, CHAF1B, CHMP2A, CLOCK, COMT, COXFA4L3, CRYZL1, CTTN, CYFIP1, DCBLD1, DCPH1, DGCR6, DHRS4L2, DPY19L3, DRC4, DUS4L, DUSP8, EFNA1, EIF4E3, ERGIC3, ERLIN2, EXD2, FANCL, FBXL5, FBXO38, FRAT2, GATD3, GBP5, GIPC1, GNG10, GYG1, HDAC9, HLCS, HSD17B12, HTR3A, ICOSLG, LRP11, LRRFIP2, MB, MBP, ME2, MRPS27, MRRF, MSH5, MYH14, NFX1, NME4, NOA1, NSUN7, NUDT1, OCRL, OR1S2, OXGR1, PACSIN3, PARN, PEX1, PEX11B, PHOSPHO2, PIGC, PLGRKT, PML, PSMD10, RAB3IP, RAD50, RFXAP, RMDN3, RMI1, RNF213, RP1L1, RPL22, SCP2, SKAP1, SLC11A2, SLC25A20, SLC35A3, SLCO1A2, SMIM8, SPINT1, STAMBP, STAP2, STX12, TADA3, THAP6, TMCO4, TMEM69, TMEM9B, TNFRSF11A, TPGS2, TSPAN31, TTC3, TUBGCP3, UXT, VAMP7, VRK2, VXN, WDR45, YBX2, YIPF1, ZDHHC6, ZFP3, ZMYND8, ZNF280D, ZNF512B
Column: onc2011301x21.xls-gene_sets-Lim_Luminal_progenitor_vs_MaSC-enriched_down
Caption: Click here for additional data file

Genes (126): ABAT, ADSS1, AGPAT2, AR, ARL4D, ARRB1, ARSD, ASPH, ATF3, ATF7IP2, BBOF1, BCAM, BEX5, BZW1, CA5B, CAB39L, CALY, CAMK1, CAPG, CAPN12, CIB1, CMTM3, CPQ, CSGALNACT2, CTBS, CTC1, CYP4B1, CYTH1, CZIB, DGKD, DIXDC1, DNM1L, DRC3, DUSP10, DYNLRB2, ELMO2, ESRRG, FAM131A, FAM174A, FAM177A1, FASN, FTO, FYCO1, GAA, GALNT10, GCH1, GNMT, GTF3C6, GYG2, HES1, IBTK, IDNK, IDS, IGSF1, IL13RA1, IRF6, KLHL5, KRT10, KRT8, KTN1, LIMA1, LONRF3, LPIN2, MAPT, MGAM, MIPOL1, MRPS10, NACC2, NBEA, NECTIN2, NTN4, NUP210, OR2A7, OTULINL, P4HTM, PAWR, PDZD8, PGAP3, PHYHD1, PIGT, PIM3, PIP4K2A, PIP4K2C, PLAC1, PLOD2, PNPLA2, PPP1R11, PRKCD, PSD4, PTPN3, RAB5C, RABL3, RERE, RGS12, RIPK3, RIPOR1, RNF11, RNF39, RP2, SAMD8, SERPINI1, SETBP1, SH3GLB2, SIGIRR, SIGLEC15, SLC25A51, SLC7A2, SOWAHA, SPINT2, STK26, TBC1D10A, TENT5A, TMEM91, TNS4, TOMM34, TP53INP2, TPST2, UGCG, WASL, ZDHHC21, ZFP36L1, ZNF154, ZNF211, ZNF484, ZNF626, ZNF701
Column: onc2011301x21.xls-gene_sets-Lim_Luminal_progenitor_vs_Mature_luminal_up
Caption: Click here for additional data file

Genes (114): ABHD14B, AK2, ARHGAP26, ARSB, ASF1A, ATP5MJ, ATP6V0A4, BCL11A, BLMH, CACNB2, CAD, CCT4, CDC25A, CDIN1, CEP112, CEPT1, CHAF1B, CHD1L, CHST9, CLTRN, CNTNAP3B, CPNE7, CREG1, CTSB, CYP2U1, DENND11, DIPK2A, DMD, DOCK7, DOK5, DPP4, DSG2, EBPL, EDC3, EGFR, ENTPD2, ENTREP1, FZD3, GPHN, GTSE1, HDAC9, HNRNPDL, HR, HRK, HUWE1, ICAM2, IRX1, L3HYPDH, LARS2, LETMD1, LRATD2, LRFN4, LRPPRC, LTA4H, MBP, MCTP2, MED24, METTL25, MFAP3L, MIS18BP1, MMP7, MRPL11, MRPL45, MTHFD1L, MTMR2, NAP1L1, NEURL2, NOA1, NPAS2, NR1H3, OLFM1, OR1S2, OSMR, OXGR1, PAFAH1B1, PHB2, PKD2, PLA2R1, PPM1F, PRELID1, PSG11, PTGFRN, PYGB, RAB40B, REXO2, RFXAP, RHBDF2, RIOX2, RP1L1, RRAGD, SERPINH1, SLC26A9, SLC30A5, SLC39A12, SLC5A6, SLC6A15, SLCO1A2, SNAP25, SOD2, SORBS1, SPOCD1, STX12, TFAP2C, TIGD2, TMEM18, TNFRSF11A, TOP1MT, TOP3B, TP53, TRAP1, TSEN15, UGP2, UTP20, ZSCAN20
Column: onc2011301x21.xls-gene_sets-Lim_Luminal_progenitor_vs_Mature_luminal_down
Caption: Click here for additional data file

Genes (124): ABAT, ACAA1, ACADM, ACADVL, ACAT1, ACTR10, AK9, ALDH6A1, ANXA4, AP1M2, APBB3, AR, ARFGAP3, ARHGAP30, ARL1, ATRAID, BCKDHB, BCL2L13, BLOC1S1, BTG2, CA2, CACNG6, CASP6, CCNG2, CCPG1, CD47, CDK5RAP3, CEP41, CFAP68, CHMP4B, CLCC1, COQ7, CRELD1, CSF3R, CTC1, CUX1, DALRD3, DAPK3, DBNDD2, DGUOK, DHRSX, DMAC2L, DNAJC16, EFCAB11, EPCAM, ERMP1, FAM174A, FYB1, GALM, GCA, GFPT1, GIT2, GLE1, GLO1, GPX4, GUCD1, HACL1, HECTD3, HERC4, HINT3, HLTF, HMGN2, IL17RC, KCNJ11, KDELR3, KIF1B, LIMK1, LMBRD2, MAGEF1, MYH14, MYO5B, OPTN, OR2A7, OSGIN2, PARP2, PEX1, PI4KB, POLB, POU2F3, PRDM2, PUS7L, QDPR, RGP1, RLN2, RNF213, RREB1, RTN4R, SEC23B, SLC14A1, SLC25A20, SLC25A35, SLC29A4, SMPD1, SOS1, STAMBP, STAP2, STX16, SYT7, TBC1D3B, TECR, TEX29, TEX9, TFAP2A, TLE5, TMEM106C, TPD52, TSLIG3C, TSPAN3, TTLL1, UBE2E3, UBXN4, UNC93B1, VAMP7, VPS16, VPS37D, VPS8, WBP1, WNT7B, ZFYVE26, ZNF20, ZNF254, ZNF429, ZNF823, ZSCAN18
Column: onc2011301x21.xls-gene_sets-Lim_MaSC-enriched_vs_Mature_luminal_up
Caption: Click here for additional data file

Genes (125): ADCY3, AJAP1, ALKBH2, ANKRD11, ANKRD16, APLN, ARID4B, ARID5A, B4GALNT4, BCL11A, BRMS1L, C1S, CACTIN, CBX1, CCT4, CCT5, CENPW, CHD7, CISD1, CMSS1, CSNK2A2, CUL1, CYP26B1, DPP6, DYRK2, EIF3B, EMILIN2, ERCC8, ETV5, EXOSC4, EXTL2, FAR1, FBL, FBXL12, FBXO31, FCHO1, FERMT3, FEZ1, FOXC2, GNAS, GOSR2, HERPUD1, HES7, HPS5, HSPA14, HSPA8, ID4, IGSF9B, INTS6L, ISYNA1, KLHL23, KLHL7, LARP1, LARP4, LMNB2, LRFN4, LSG1, LTC4S, LURAP1, MAGEH1, MAGOH, MBNL1, MKRN2, MLKL, MON1A, MRGPRF, MRPL1, MSANTD2, MYL7, MYOT, NAP1L3, NASP, NDUFAF2, NDUFAF4, NECAB1, NFASC, NKRF, NUDCD1, OR4P4, PCDH7, PDXK, PHF21B, PINX1, PKNOX2, PLPPR2, PLTP, POGLUT2, POLR2L, POLR3A, POU5F1, PRDM1, PRR3, PRSS53, PXN, RAB36, RABEPK, RAVER1, RBM17, RBMX, RBPMS, RGS17, RPL41, RPUSD2, RRP1, SF3A3, SH3PXD2B, SIK2, SKI, SLC38A1, SMAD7, SNRPD1, SNX11, SSR3, SVIL, TCF3, THUMPD2, TTL, UQCRH, UTP11, VWCE, ZAP70, ZC3H12B, ZNF324, ZNF556, ZRANB2
Column: onc2011301x21.xls-gene_sets-Lim_MaSC-enriched_vs_Mature_luminal_down
Caption: Click here for additional data file

Genes (115): ACAA1, ACYP2, ADD3, AGL, AGTPBP1, ALDH4A1, AP1B1, APRT, ARPC1A, ARSD, ASF1A, ATP5MC2, ATP5MJ, ATP8B1, BCR, C1orf159, CCAR2, CCNC, CCT6B, CDC16, CDK5RAP3, CHMP2A, CNTNAP3, CPD, CYBA, CYFIP1, DDT, DGCR6, DOCK7, DPP7, DSP, DUS1L, DUT, EIF4B, EIF4EBP3, ERLIN2, FAHD2A, FANCL, GATD1, GGCX, GLI4, GPAM, HAX1, HDAC7, HDAC9, HEATR5B, HERC3, HIP1R, HPS5, IARS2, IL32, JPH2, KBTBD6, KCNMB3, KCTD3, LARGE2, LIN7B, LNX2, LRRC57, LRRFIP2, MATR3, MB, METTL9, MGAT4A, MMS19, MPND, MRPL37, MRPL45, MRPS18B, MRPS27, NDUFV1, NIPSNAP2, NIT2, NMNAT3, NOA1, OR1S2, PCBP4, PDCD6IP, PEMT, PIGC, PIGF, PLXNA3, PRC1, PSMD10, RCCD1, RELCH, RRAGD, SACK1F, SERAC1, SH3BGRL3, SH3GLB2, SKIC3, SLC25A24, SLURP1, SPAG16, SPTBN2, SPTLC2, STRN, STX17, SWAP70, TIMM21, TM4SF1, TMCO4, TMEM17, TMEM62, TMPO, TRAF3IP2, TRIM29, TRMT13, WDR1, ZDHHC6, ZDHHC8, ZFAND1, ZFAND2B, ZNF605
Column: onc2011301x21.xls-gene_sets-Lim_Luminal_progenitor_vs_Stromal_up
Caption: Click here for additional data file

Genes (123): ACOT2, ADAM17, ADGRL3, ADTRP, AKT3, ANO7, ANTXR1, APOBEC3G, AQP11, ARHGAP24, ATG12, ATP2B1, ATP6V1C1, B4GALT5, BCCIP, BORCS7, BPNT2, C9orf72, CATSPERE, CCDC80, CCM2, CD99L2, CDC42SE1, CDON, CFAP300, CGGBP1, CHST2, CHSY1, CMTM3, COPS8, CTRC, CYP46A1, DCBLD2, DCPH1, DIAPH2, DNAJB4, DNAJC27, EDA2R, EDEM3, EN2, ENTPD3, FN1, FOXJ2, FOXO3, FOXS1, FURIN, GABBR1, GBP6, GPR161, GPRC5C, H2AZ2, HAPLN4, HAUS8, HHIP, HNRNPA1, HSPB7, HSPE1, IFT25, IL15RA, INPP4A, ISLR2, KCMF1, KCTD20, KLF13, KLHL42, LGMN, LIN37, LUZP1, MAGI3, MAP3K20, MAPKAPK2, MERTK, MTMR7, NTRK1, PFKM, PHC1, PHF10, POFUT2, POLR1H, POMC, PRKAR1A, PTGER3, QTMAN, RAP1B, RAP2C, RBPJ, RCSD1, RNF24, RORA, RPS4Y2, RUSC2, SAMD8, SAR1A, SEPTIN11, SHC1, SHOX2, SLC38A2, SPHK1, ST3GAL3, STX4, SYNE1, SYPL2, TBC1D16, TBX18, TCFL5, TIMP1, TIPE3, TMEM131, TNRC6C, TOB2, TOLLIP, TSPYL2, UBP1, UNC45A, UNC5B, WDR20, WNT2B, ZCCHC12, ZDHHC1, ZNF10, ZNF423, ZNF584, ZNF703
Column: onc2011301x21.xls-gene_sets-Lim_Luminal_progenitor_vs_Stromal_down
Caption: Click here for additional data file

Genes (116): ADISSP, ANKK1, ANO9, ARHGAP8, C1GALT1, CACNA1C, CAMK2B, CAPN12, CAV1, CBX1, CCDC120, CD151, CDCA4, CGB5, CISD1, CTAGE6, CTNS, CYP2C8, DAB2IP, DAPK2, DAPK3, DKK3, DMD, DNAJB6, DUS4L, ECE2, EEF1E1, EFNA1, ELAC2, FAM222B, FAM50B, FUT1, GAS1, GBA3, GPRIN2, GPT, GRIN1, GTPBP3, GYPC, H1-2, HOXA2, HPS5, IMPDH1, INKA1, ITGA3, JPT2, KANSL1, KRT9, LNX2, LPAR2, LPP, LYPD5, MAEA, MBNL1, MED22, MICALL1, MOCS1, MRPL12, MRPL4, MRPS26, MYH9, NCF4, NELFA, NETO2, NFASC, NHSL3, NMNAT3, NR2F6, OBSCN, PAICS, PAPSS1, PATJ, PGM1, PHACTR4, PHB1, PKP4, PLCB1, PLEKHG6, PLPP2, PM20D2, PPFIA1, PPM1J, PSEN2, PTPN20, RAB32, RAB40C, RPRD1A, RSAD1, RTKN, SDK2, SLC19A1, SLC20A2, SLC6A8, SLMAP, SSR3, STAC, STAP2, SYN2, SYT15, SYTL1, TBC1D2, TCF20, TMEM106C, TPRA1, TRPC6, TSPO, TTPAL, TXNL4A, UBAP2, UBTF, UCHL3, VASP, WTIP, ZNF268, ZNF419, ZNF598
Column: onc2011301x21.xls-gene_sets-Lim_MaSC-enriched_vs_Stromal_up
Caption: Click here for additional data file

Genes (118): AASS, ABCC9, ABHD14A, ACOX1, ADGRB2, ADGRL3, AHCYL1, AP1S2, APBB3, APOBEC3G, ARMCX1, ARSB, ASAP2, BBOF1, BMP1, BORCS7, C9orf72, CASP9, CHMP5, COPS8, CPE, CTSO, DCTD, DYNC1I1, DYRK2, ECI2, EIF1B, ELF1, EMX2, ENTPD3, FAM110B, FKBP1A, FN1, FSTL1, FUCA2, FYN, GLRX, GNE, GUSB, GYG1, HBP1, HES1, HPS3, HS6ST2, IDH1, IL15RA, ISLR2, ITSN1, KCNE5, KIFAP3, KLHL26, LARP6, LMO4, MAN1A1, MAN2A1, MCC, MCL1, MDGA1, MDK, MPPE1, MSL3, MTARC2, NBL1, NEU4, NEXMIF, NFIL3, NMI, NOVA1, NR4A3, OR51E2, OSR2, PAM, PANK1, PARP10, PCBD1, PCDHB16, PIWIL4, PRICKLE1, PROCR, PTGER3, PTPN9, RAB21, RAB8B, RNF146, RORA, RRM2B, RSRC1, SCARA3, SEPSECS, SHOX2, SLAMF8, SLC2A10, SLC30A1, SLC37A3, SLC7A2, STAT1, STS, SYNE1, TBC1D15, TBL2, TMEM260, TNFRSF10B, TRERF1, TRIM47, TSPAN3, TSPAN8, TTC39B, TTC8, TWSG1, UBE2L6, VSTM4, WDR45, ZCCHC24, ZFYVE16, ZHX2, ZMYND8, ZNF319, ZNF703
Column: onc2011301x21.xls-gene_sets-Lim_MaSC-enriched_vs_Stromal_down
Caption: Click here for additional data file

Genes (118): ABHD11, ACAA1, ACADVL, ACOT13, ACY1, ALDH4A1, ANO10, ASAH1, BAG1, BARD1, BRCC3, BSCL2, CACNG4, CAPN12, CASZ1, CCNC, CDC42SE2, CFAP46, CLNS1A, CSF3R, CTBS, CTNS, CUTC, CYP2A6, DERPC, DGCR6, DMTN, DPAGT1, DSP, DTNBP1, DYNC2LI1, DYNLT3, ENTPD6, FADD, FANCF, FEZ2, GLDC, GNMT, GTF3C2, GUSB, HACD3, HMGN1, IFNGR2, IMPACT, ITGA3, KBTBD4, KLHL12, KYAT1, LAD1, LCMT1, LGALS7, LIN7B, LRRC23, LRRC8E, LRRFIP1, MEGF9, MICA, MICOS13, MMAB, MRPL33, MSH5, MTX2, NAA40, NFX1, OR2A7, PARP2, PHF11, PIAS4, PPOX, PRDX2, PRKCZ, PRKD2, R3HDM4, RALBP1, RELCH, RGMB, RGP1, RMI1, RNASEH2A, RNF34, S100PBP, SBNO2, SDHAF3, SEC14L2, SERINC3, SFI1, SFTA2, SGSM2, SNAP23, SNAPC4, SORD, SRF, STX17, SULF2, SUMF2, TACC2, TBC1D14, TLE5, TM4SF1, TMEM150A, TMEM69, TNFRSF14, TNK1, UBAC1, UFC1, UVSSA, VHL, VPS29, VRK3, VWA2, YIF1B, ZFAND1, ZFHX2, ZNF142, ZNF205, ZNF429, ZNF626, ZNF763
Column: onc2011301x21.xls-gene_sets-Lim_Mature_luminal_vs_Stromal_up
Caption: Click here for additional data file

Genes (123): ABCC9, ABHD17B, ACOT2, ADAM23, ADCY3, ADD3, ANKRD16, ATXN7L2, B3GNT5, BACH1, BICD2, BIVM, BPNT2, BRMS1L, BYSL, C19orf12, CBLN2, CCDC80, CD276, CDK12, CDK13, CEP85L, COPS8, CRYBG3, CSNK1A1, CUL1, DAPK1, DVL3, EIF2S1, EN2, FBXL12, FKBP1A, FNDC3A, GBE1, GOLT1B, GPATCH4, GPRASP3, GSC, HABP4, HAPLN4, HAUS8, HEXA, HGF, HOXD8, HSPA14, HSPB7, JMJD6, KANK4, KCTD20, KLHL42, LCAT, LGALS3BP, LIMS2, LTBP3, LZTS1, MAP3K3, MCAM, MCL1, MECP2, MED27, MGAT1, MGAT2, MINAR1, MLKL, MRTO4, MSL3, MTHFD2, MYCBP2, NCK2, NCKAP5L, NR4A3, NRP2, NTRK1, OPA3, OSBPL8, PDZD4, PIGV, PPM1F, PRPF38A, PRR3, RAB8B, RABEPK, RBMX, RBPJ, RCC2, RCSD1, RECQL, RNF122, ROBO1, RORB, RPS4Y2, SCARA3, SEC24D, SELENOS, SERPINB9, SGCB, SLAMF8, SLC27A3, SLN, SSR2, ST3GAL1, STS, SURF4, TBL2, TENT4A, TIGD7, TMEM131, TMEM98, TXNDC5, UBA2, UNC45A, USP37, USPL1, UTP23, WDR36, WTAP, XYLT1, YWHAB, ZFP42, ZHX1, ZHX2, ZNF423, ZNF649
Column: onc2011301x21.xls-gene_sets-Lim_Mature_luminal_vs_Stromal_down
Caption: Click here for additional data file

Genes (247): AARS1, ABAT, ABCA12, ABHD12, ACADSB, ACOT13, AFF3, AGR2, AGR3, ANKRD30A, ANP32E, ANXA9, AR, ARHGEF12, ARNT2, ARSG, ART3, ASPH, AURKA, AURKB, B3GALT4, BBOF1, BCL11A, BCL2, BEND7, BIRC5, BLVRA, BMPR1B, BUB1, BUB1B, C9orf152, CA12, CACNA1D, CACNA2D2, CAPN13, CBX2, CCDC170, CCNA2, CCNB2, CCNE1, CDC25B, CDCA3, CDCA5, CDCA8, CDKN3, CDT1, CEACAM5, CEACAM6, CENPA, CENPN, CFAP69, CHPT1, CIAO2B, CIAPIN1, CIRBP, CLCA2, CLSTN2, CMBL, CMC2, COQ9, COX17, COX6C, CROT, CX3CR1, CXXC5, CYB5D1, CYBRD1, CYP4Z1, DCDC1, DIXDC1, DLC1, DNAH5, DNAI7, DNAJC12, DNALI1, DOK1, DRC3, DSC2, DYNC2H1, E2F1, E2F8, ELOVL5, EMC8, EN1, ENPP4, ENPP5, EPN3, ERBB2, ERBB4, ESPL1, ESR1, FAM171A1, FAM174B, FANK1, FBP1, FOXA1, FOXC1, FOXM1, FSIP1, GABRP, GALNT10, GALNT16, GALNT5, GALNT7, GATA3, GFPT1, GFRA1, GINS2, GLI3, GLRX, GLYATL2, GNA14, GNG12, GPR160, GREB1, GRIA2, H2AJ, HIGD1A, HJURP, HPSE, HSPB1, IGF1R, IL6ST, INAVA, KCNK1, KDM4B, KIF13B, KIF18B, KIF20A, KIF2C, KIF4A, KRT16, KRT18, L3MBTL4, LDHB, LIMCH1, LRIG1, LRP8, LRRC31, MAOB, MAP7, MAPT, MCM10, MELK, MKI67, MLPH, MYB, MYBL2, NAT1, NCAPH, NECAB3, NEK11, NFIA, NHERF1, NKAIN1, NME3, NME5, NOSTRIN, NPY1R, NTN4, NUSAP1, OSBPL1A, OSBPL9, P4HTM, PAPSS1, PGR, PLK1, PM20D2, POLR2C, PPP1R14C, PRR15, PSAT1, PSMA7, PSMD7, PTGER3, PTTG1, RAB27B, RAB5IF, RABEP1, REEP6, RERG, RETREG1, RGMA, RHOB, ROPN1, ROPN1B, RPS6KB1, RRM2, RUNX1, S100A8, S100P, SACK1D, SCUBE2, SFRP1, SHCBP1, SIAH2, SIDT1, SLC16A6, SLC25A12, SLC2A10, SLC39A6, SLC40A1, SLC44A4, SLC7A5, SLC7A8, SMIM14, SORBS2, SOX10, SOX11, SPATA6, SPDEF, SQLE, STARD10, STC2, SYTL4, TBC1D9, TBX19, TCF19, TCF7L1, TFAP2B, TFF1, TFF3, THSD4, TLK2, TMC4, TMEM144, TMEM208, TMEM45B, TPRG1, TPX2, TSC22D3, TSPAN1, TSPAN13, TTC12, TTC8, UBE2C, UBE2E3, UGT8, VTCN1, WASF1, WDR19, XBP1, ZFP36L1, ZFP36L2, ZG16B, ZNF703, ZSWIM5
Column: onc2011301x13.xls-2011_-_SupTable_3-Unnamed_1
Caption: Click here for additional data file

Paper: PMC3307061
